Paper: PMC9078327
Source: Rummagene, which extracts columns of genes from supplementary tables. Genes are given as human symbols even where the study used another organism, and not in the table's order.

Column: bqac050.nxml--Gene
Caption: 0.625 µM primer concentrations for each reaction. The primers utilized for qPCR are in **Table 2**  Quantitative PCR sequencesHKDC1HK1HK2GKGAPDHa
Genes (5): GAPDH, GK, HK1, HK2, HKDC1
